Paper: PMC9505179
Source: Rummagene, which extracts columns of genes from supplementary tables. Genes are given as human symbols even where the study used another organism, and not in the table's order.

Column: insects-13-00838.nxml--Group
Caption: Most of the bacteria isolated from the cultures belonged to Proteobacteria, Firmicutes, and Actinobacteria (**Table 7**)  NCBI Blast results of 16S sequence of culturable bacteria from Grapholita molestaCKCK2CK3CK4CK5CK6CK7CK8CK9CK10TT2T3T4T5
Genes (9): CD4, KRT10, KRT3, KRT4, KRT5, KRT7, KRT8, SLC25A5, TBXT
